Gene lists read by software from the paper's tables and supplementary files (Rummagene). Names were converted to human gene symbols, whatever the organism studied; row order is not kept.

Genes (49): ABTB3 ANKRD26 ANKRD36C ARHGAP26 ARHGEF1 ATG16L2 ATP6V1A C1orf87 CBX7 CD69 CLIC4 CNN1 CPNE4 CTNS CXCL8 DDX3Y DPY19L1 EIF1AY ENO2 FARSA FKBP5 GFM1 HBD HPF1 HSD17B3 IGF2R IL1R2 IL2RB ITK KDM5D MIIP MITF NFKBIA OSBP2 PADI2 POLG RPS4Y1 S100A8 SBF1 SIAE SLC3A2 SRRM2 TMEM176B TNFSF4 TSHZ2 TTC7A UTY WDFY4 WFDC1
Column: main.nxml-Table_3-Top_3_Genes_1

Paper: PMC12869750
